Paper: PMC8965798
Source: Rummagene, which extracts columns of genes from supplementary tables. Genes are given as human symbols even where the study used another organism, and not in the table's order.

Column: v1.xml-Table_1-Cohort_Characteristics
Genes (11): ATP5MK FBXL4 MRPS34 PARS2 PDHA1 PDHB POLG SDHB SUCLG1 SURF1 TTC19

Column: v1.xml-Table_1-Unnamed_2
Genes (9): DLD EARS2 GTPBP3 HIBCH MRPL3 MTFMT NDUFS4 NDUFS8 NUBPL

Column: v1.xml-Table_1-Unnamed_4
Genes (8): MT-ATP6 MT-ATP8 MT-ND1 MT-ND2 MT-ND3 MT-ND4 MT-ND5 MT-ND6

Column: v1.xml-Table_2-Unnamed_0
Genes (7): FBXL4 MRPS34 MT-ATP6 MT-ND3 MT-ND4 MT-ND5 SURF1
